Paper: PMC11323535
Source: Rummagene, which extracts columns of genes from supplementary tables. Genes are given as human symbols even where the study used another organism, and not in the table's order.

Column: mbio.01107-24.nxml-TABLE_1-Alias
Genes (18): ANXA2 C2orf66 CT83 FCGR2A FCMR GHRL IL21 IL6 MLN MPIG6B OLR1 PTPRS SIGLEC14 SIGLEC5 SPACA7 STMN2 TSR3 VIP

Column: mbio.01107-24-s0005.xlsx-HUMAN-ALIAS
Genes (2182): A1BG A2M A2ML1 A4GALT ABHD1 ABHD10 ABHD11 ABHD14A ABHD17A ABHD6 ACE ACHE ACOT7 ACP2 ACP3 ACP5 ACP6 ACP7 ACRV1 ACSF2 ACVR1B ACVR1C ACVR2A ACVR2B ADA2 ADAM12 ADAM15 ADAM18 ADAM23 ADAM28 ADAM32 ADAMDEC1 ADAMTS1 ADAMTS15 ADAMTS3 ADAMTS6 ADAMTSL1 ADAMTSL2 ADAMTSL5 ADAP1 ADCK1 ADCK2 ADCYAP1 ADGRA2 ADGRA3 ADGRE1 ADGRE2 ADGRE3 ADGRE5 ADGRF1 ADGRF4 ADGRF5 ADGRG1 ADGRG3 ADGRG6 ADGRL1 ADIPOQ ADM ADM2 ADPGK ADPRHL1 AEBP1 AFG1L AFM AFP AGA AGER AGGF1 AGPAT1 AGR3 AGT AHSG AHSP AJAP1 ALB ALK ALKAL1 ALKAL2 ALPG AMBN AMBP AMELX AMIGO2 AMIGO3 AMTN AMY1A AMY2A AMY2B ANG ANGPT1 ANGPT2 ANGPTL1 ANGPTL3 ANGPTL4 ANGPTL6 ANGPTL7 ANGPTL8 ANOS1 ANPEP ANTKMT ANTXR1 ANXA1 ANXA2 AOC1 AOC2 AOC3 APBA2 APCDD1 APCS APLN APLP1 APLP2 APMAP APOA1 APOA2 APOA4 APOC2 APOC3 APOC4 APOD APOE APOF APOH APOL3 APOL4 APOM APOO APOOL APP ARB2A AREG ARHGAP25 ARHGAP36 ARHGDIG ARL10 ARL8B ARMC5 ARSA ARSB ARSJ ARSK ART3 ART4 ART5 ARTN ASAH1 ASAH2B ASGR1 ASGR2 ASIC4 ASPHD1 ASPN ASPRV1 ASTL ATAD1 ATP1B1 ATP1B2 ATP1B3 ATP5IF1 ATP5PF ATP6AP1 ATRAID AURKAIP1 AXL AZGP1 AZU1 B2M B3GALNT2 B3GALT6 B3GAT3 B3GLCT B3GNT2 B3GNT4 B3GNT6 B3GNT8 B4GALNT2 B4GALT1 B4GALT7 B9D1 BACE2 BAGE BAGE3 BAGE5 BAX BCAM BCHE BCL10 BCL2L1 BCL2L10 BCL2L2 BDH2 BDNF BET1L BGLAP BGN BLVRB BMP1 BMP15 BMP2 BMP4 BMP5 BMP7 BMP8B BMPER BMPR1A BMPR1B BMPR2 BNIP3 BPI BPIFA1 BPIFA2 BPIFA3 BPIFB1 BPIFB2 BPIFC BPNT2 BRICD5 BSG BST1 BTC BTD BTN1A1 BTN2A1 BTN3A3 C11orf24 C11orf68 C14orf93 C16orf89 C17orf78 C18orf32 C19orf18 C1D C1GALT1C1 C1QA C1QL1 C1QL2 C1QL3 C1QL4 C1QTNF1 C1QTNF12 C1QTNF2 C1QTNF3 C1QTNF4 C1QTNF6 C1QTNF8 C1QTNF9 C1R C1RL C1S C1orf162 C1orf185 C1orf198 C1orf226 C1orf54 C2 C20orf173 C22orf15 C2orf66 C2orf78 C3orf18 C3orf52 C4BPA C4BPB C5orf15 C5orf46 C6 C6orf120 C6orf15 C6orf58 C6orf89 C7 C8A C8B C8G CA10 CA11 CA12 CA4 CA6 CA9 CABLES2 CABP7 CADM3 CALCA CALCB CALHM4 CALN1 CALR CALU CALY CAMK4 CAMP CANT1 CANX CARD8 CARTPT CASK CAV1 CAV2 CAV3 CBARP CBLIF CBLN1 CBLN2 CBLN4 CCDC107 CCDC126 CCDC134 CCDC167 CCDC70 CCDC80 CCK CCL1 CCL11 CCL13 CCL14 CCL15 CCL16 CCL17 CCL18 CCL19 CCL2 CCL20 CCL21 CCL22 CCL23 CCL24 CCL25 CCL26 CCL27 CCL28 CCL3 CCL3L1 CCL4 CCL4L1 CCL5 CCL7 CCL8 CCN1 CCN2 CCN3 CCN4 CCN5 CCN6 CCNL1 CCNL2 CD14 CD19 CD1B CD1D CD1E CD2 CD200 CD200R1 CD207 CD209 CD226 CD24 CD244 CD247 CD27 CD274 CD300A CD300C CD300E CD300LD CD300LF CD302 CD320 CD33 CD34 CD38 CD3E CD4 CD40 CD40LG CD44 CD46 CD48 CD5 CD58 CD59 CD5L CD6 CD68 CD69 CD70 CD72 CD74 CD79A CD79B CD80 CD83 CD84 CD86 CD8A CD8B CD93 CD99 CD99L2 CDCP1 CDCP2 CDH1 CDH12 CDH15 CDH16 CDH18 CDH19 CDH20 CDH24 CDH3 CDH4 CDH5 CDHR5 CDK2AP1 CDNF CDSN CDY1 CEACAM1 CEACAM18 CEACAM19 CEACAM21 CEACAM3 CEACAM5 CEACAM6 CELA1 CELA2A CELA3A CELA3B CEMIP CEMIP2 CES1 CES3 CETP CFAP45 CFB CFC1 CFC1B CFD CFH CFHR1 CFHR2 CFHR4 CFHR5 CFI CFP CGA CGB1 CGB7 CGREF1 CHAD CHGA CHGB CHI3L1 CHI3L2 CHIA CHIC2 CHID1 CHIT1 CHRDL1 CHRDL2 CHST1 CHST11 CHST12 CHST14 CHST15 CHST3 CHST4 CHST5 CIAO2A CILP CILP2 CISD2 CKAP4 CKLF CKMT1B CLC CLCF1 CLEC1A CLEC1B CLEC2A CLEC2D CLEC3A CLEC3B CLEC4A CLEC4C CLEC4D CLEC4E CLEC4G CLEC4M CLEC5A CLEC6A CLGN CLMP CLPS CLPSL1 CLPSL2 CLU CLUL1 CMA1 CMPK1 CNDP1 CNMD CNP CNPY4 CNTF CNTFR CNTN3 CNTN4 CNTNAP5 COA1 COASY COCH COL10A1 COL15A1 COL16A1 COL25A1 COL28A1 COL2A1 COL6A2 COL8A1 COL8A2 COL9A1 COLEC10 COLEC11 COLGALT1 COLGALT2 COLQ COMP CORIN COX16 COX5B COX8A COX8C COXFA4L3 CP CPA1 CPA2 CPA3 CPA4 CPB1 CPB2 CPE CPM CPN1 CPN2 CPO CPVL CPXM1 CPXM2 CPZ CR1L CR2 CREG1 CRELD2 CRH CRHBP CRIM1 CRIP2 CRISP1 CRISP2 CRISPLD2 CRLF1 CRLF2 CRP CRTAC1 CRTAM CRY2 CSAG1 CSF1 CSF1R CSF2RA CSF3R CSGALNACT1 CSGALNACT2 CSH1 CSH2 CSHL1 CSN2 CSN3 CST11 CST2 CST3 CST4 CST5 CST7 CST8 CST9 CSTB CSTL1 CT55 CT83 CTAG1A CTBS CTC1 CTF1 CTHRC1 CTLA4 CTRB1 CTRB2 CTRC CTRL CTSA CTSC CTSD CTSE CTSF CTSG CTSH CTSK CTSL CTSO CTSS CTSV CTSZ CTXN3 CUEDC2 CUZD1 CX3CL1 CXADR CXCL1 CXCL10 CXCL11 CXCL12 CXCL13 CXCL14 CXCL16 CXCL17 CXCL2 CXCL3 CXCL5 CXCL6 CXCL8 CXCL9 CXorf66 CYB561D1 CYB5D2 CYB5R1 CYB5R3 CYP2W1 CYP4Z1 CYP51A1 CYREN CYTL1 DAG1 DAND5 DCBLD1 DCBLD2 DCD DCN DDOST DDR1 DDR2 DDX20 DEAF1 DEFA1 DEFA4 DEFA5 DEFA6 DEFB1 DEFB103A DEFB104A DEFB105B DEFB106A DEFB107A DEFB108B DEFB110 DEFB112 DEFB113 DEFB114 DEFB115 DEFB118 DEFB119 DEFB121 DEFB123 DEFB124 DEFB125 DEFB126 DEFB127 DEFB128 DEFB129 DEFB131A DEFB132 DEFB134 DEFB135 DEFB136 DEFB4A DEPP1 DGCR2 DHRS4L2 DHRS7 DHRS7B DHRS7C DHRS9 DIPK1C DIPK2B DKKL1 DLK1 DLK2 DMKN DMP1 DMRT2 DNAJB11 DNAJC10 DNAJC15 DNAJC16 DNAJC19 DNAJC25 DNAJC28 DNASE1 DNASE1L2 DNASE1L3 DNASE2B DNER DOC2B DPEP1 DPM3 DPP4 DPP7 DPT DRAXIN DSC2 DSCAM DSCAML1 DSG2 DUSP26 DUSP3 DYNAP EBI3 ECE1 ECE2 ECEL1 ECM1 ECM2 ECRG4 ECSCR EDA EDA2R EDDM3A EDDM3B EDIL3 EDN1 EDN2 EDN3 EFNA2 EFNA3 EFNA4 EFNA5 EFNB1 EFNB2 EFNB3 EGF EGFL8 EGFR ELANE ELFN2 ELK3 ELN ELSPBP1 EMB EMC10 EMC7 EMCN ENDOD1 ENDOU ENG ENPEP ENPP1 ENPP2 ENPP3 ENPP4 ENPP5 ENTPD6 ENTPD8 ENTREP1 EOGT EPCAM EPHA1 EPHA10 EPHA2 EPHA3 EPHA4 EPHA5 EPHA7 EPHB1 EPHB2 EPHB3 EPHB6 EPO EPOR EPYC ERAP1 EREG ERLEC1 ERMAP ERO1B ERP27 ESAM ESM1 EVA1C EXOSC1 EXT2 F10 F11 F11R F12 F13A1 F13B F2 F3 F7 F9 FAAH2 FABP6 FADD FAF2 FAIM FAM151A FAM162A FAM162B FAM163A FAM163B FAM171A1 FAM171B FAM174A FAM20A FAM20B FAM234A FAM241A FAM241B FAM24B FAM3A FAM3B FAM3C FAM3D FAS FASLG FATE1 FBLN1 FBLN5 FBLN7 FBXL2 FCAR FCER1A FCER2 FCGR2A FCGR2B FCGR3A FCGR3B FCGRT FCMR FCN1 FCN2 FCN3 FCRL1 FCRL2 FCRL3 FCRL4 FCRL5 FCRL6 FCRLA FCRLB FDCSP FECH FETUB FGB FGF1 FGF10 FGF12 FGF16 FGF17 FGF18 FGF19 FGF20 FGF21 FGF22 FGF23 FGF3 FGF5 FGF6 FGF7 FGF8 FGF9 FGFBP1 FGFBP2 FGFR1 FGFR2 FGFR3 FGFR4 FGFRL1 FGG FGL1 FGL2 FH FHL1 FIBCD1 FIMP1 FKBP10 FKBP11 FKBP14 FKBP2 FKBP7 FKBP9 FLRT1 FLRT3 FLT1 FLT3LG FLT4 FMO5 FMOD FN1 FNDC4 FNDC5 FNDC9 FOLR1 FOLR2 FOLR3 FREM2 FRMD3 FRRS1L FSHB FSTL1 FSTL4 FSTL5 FURIN FUT1 FUT5 FUT8 FUT9 FXYD1 FXYD3 FXYD4 FXYD5 FXYD6 GAA GABBR1 GADD45GIP1 GAL GAL3ST2 GALNS GALNT1 GALNT10 GALNT12 GALNT13 GALNT2 GALNT3 GALNT4 GALNT7 GALP GANAB GAPDHS GAPT GAS6 GAST GATD3 GC GCG GCNT1 GCNT2 GCNT4 GCOM1 GDF10 GDF15 GDF5 GDF9 GDNF GFRA1 GFRA3 GFRAL GGA2 GGH GGT1 GH1 GH2 GHRH GHRL GINM1 GIP GKN1 GLA GLB1 GLB1L GLIPR1 GLIPR1L1 GLMP GLRX2 GLT8D1 GLT8D2 GLTPD2 GM2A GNAS GNG8 GNGT2 GNLY GNPTG GNRH1 GNRH2 GNS GORAB GOSR1 GOSR2 GP2 GP5 GP6 GP9 GPA33 GPC3 GPHA2 GPHB5 GPI GPIHBP1 GPNMB GPR15LG GPX1 GPX3 GPX4 GPX5 GPX7 GPX8 GRAMD1A GREM1 GREM2 GRN GRP GSN GSTM1 GUCA2A GUCA2B GUCY2C GUK1 GUSB GXYLT1 GYPA GYPE GZMA GZMB GZMH GZMM H6PD HAMP HAPLN1 HAPLN2 HAPLN4 HAVCR1 HAVCR2 HBA2 HBB HBD HBE1 HBEGF HBG1 HBM HBQ1 HBZ HCRT HCST HDGF HDHD5 HEPACAM HEPACAM2 HEPH HEPHL1 HEXA HEXB HGF HGFAC HHIP HHLA2 HIKESHI HINT1 HINT2 HJV HLA-DMA HLA-DPB1 HLA-DQA1 HLA-DQA2 HLA-DQB1 HLA-DRB1 HLA-DRB3 HLA-DRB4 HLA-G HMGB2 HMOX2 HMSD HPR HPSE HPSE2 HPX HRC HRCT1 HRG HRK HS3ST1 HS3ST3A1 HS3ST3B1 HS3ST5 HS6ST1 HSD11B1 HSD11B1L HSD17B1 HSP90B1 HSPA5 HTN1 HTN3 HTRA2 HTRA4 HYAL1 HYAL3 HYOU1 IAPP IBSP ICA1 ICAM1 ICAM2 ICAM3 ICAM4 ICAM5 ICOS ICOSLG ID1 IDE IDI1 IDS IER3IP1 IFI30 IFI6 IFNA1 IFNA10 IFNA13 IFNA14 IFNA16 IFNA17 IFNA2 IFNA21 IFNA4 IFNA5 IFNA6 IFNA7 IFNA8 IFNAR1 IFNB1 IFNE IFNGR2 IFNL1 IFNL2 IFNL3 IFNLR1 IFNW1 IGDCC3 IGF1 IGF1R IGF2 IGFALS IGFBP1 IGFBP2 IGFBP3 IGFBP4 IGFBP5 IGFBP6 IGFBPL1 IGFL1 IGFL3 IGFL4 IGFLR1 IGIP IGLL1 IGLON5 IGSF11 IGSF3 IGSF8 IGSF9B IK IL10 IL11 IL11RA IL12B IL13 IL13RA1 IL15 IL15RA IL16 IL17A IL17B IL17C IL17F IL17RB IL17RD IL18 IL18BP IL18R1 IL1A IL1B IL1R1 IL1R2 IL1RAP IL1RAPL2 IL1RN IL2 IL20 IL20RB IL21 IL21R IL22 IL22RA1 IL22RA2 IL23A IL23R IL24 IL25 IL27RA IL2RA IL2RB IL2RG IL3 IL31 IL31RA IL32 IL33 IL33R IL34 IL36A IL36B IL36G IL36R IL36RN IL37 IL38 IL3RA IL4 IL4R IL5 IL5RA IL6 IL6R IL6ST IL7 IL7R IL9 IL9R IMPG1 INHBA INHBB INHBC INPP5K INS INS-IGF2 INSIG1 INSL3 INSL4 INSL5 INSL6 INSRR IPO11 IQCF5 IRAG1 IRAK3 ISCA2 ISG15 ISLR2 ISM2 ITFG1 ITGA11 ITGA4 ITGA5 ITGA8 ITGAL ITGAX ITGB2 ITGB7 ITIH1 ITIH2 ITIH3 ITIH4 ITIH5 ITM2A ITM2B ITM2C ITPRIP ITPRIPL1 IZUMO1 JAKMIP3 JAM2 JCHAIN JTB KAT8 KAZALD1 KCNE3 KCNE4 KCNE5 KCNIP4 KCNN4 KDR KEL KERA KIAA2013 KIFC2 KIR2DL2 KIR2DL4 KIR2DL5A KIR2DS2 KIR2DS3 KIR2DS5 KIR3DL2 KIR3DS1 KISS1 KIT KITLG KLK1 KLK10 KLK11 KLK12 KLK13 KLK14 KLK15 KLK3 KLK4 KLK5 KLK6 KLK7 KLK8 KLK9 KLKB1 KLRC1 KLRC2 KLRC3 KLRC4 KLRD1 KLRF1 KLRG1 KLRG2 KLRK1 KNG1 KREMEN1 KRTDAP LACRT LAD1 LAIR1 LAIR2 LALBA LAMA4 LAMB3 LAMC2 LAMP1 LAMP2 LAMP3 LAMP5 LARGE1 LAT LAT2 LBP LCAT LCN1 LCN15 LCN2 LCN8 LCN9 LDLRAD3 LDLRAD4 LDOC1 LEAP2 LECT2 LEFTY2 LEP LETM1 LGALS1 LGALS3 LGALS7B LGALS8 LGALS9 LGI1 LGI2 LGI3 LGMN LGR5 LHB LIF LIFR LILRA2 LILRA3 LILRA4 LILRA5 LILRB1 LILRB2 LILRB4 LILRB5 LIME1 LINGO1 LINGO2 LIPA LIPF LIPG LIPH LIPI LIPK LMAN2L LNPEP LOX LOXL4 LPCAT2 LPO LRCH3 LRCH4 LRFN1 LRFN2 LRFN5 LRG1 LRP1 LRP11 LRP12 LRP3 LRP8 LRRC15 LRRC17 LRRC24 LRRC25 LRRC3 LRRC32 LRRC3B LRRC4C LRRN3 LRRN4 LRRN4CL LRRTM3 LRRTM4 LRTM1 LSAMP LSMEM1 LSR LST1 LTAP1 LTB LTBP2 LTBR LUM LUZP2 LVRN LY6D LY6E LY6G5B LY6G5C LY6G6C LY6G6D LY6G6F LY6H LY86 LYG1 LYNX1 LYPD1 LYPD2 LYPD3 LYPD5 LYPD6 LYVE1 LYZ LYZL1 LYZL2 LYZL6 M6PR MAG MAL MAMDC2 MAN1A2 MAN1B1 MAN2B2 MANBA MANEA MANF MANSC1 MARS1 MASP1 MASP2 MATN3 MATN4 MBL2 MBTPS1 MCAM MCCC1 MCEE MCEMP1 MCFD2 MCOLN1 MDK MEPE MESD METTL17 METTL9 MFAP1 MFAP2 MFAP3 MFAP4 MFAP5 MFRP MGARP MGAT1 MGAT2 MGAT4A MGAT4B MGAT4C MGP MIA MIA2 MICA MICB MICOS10 MICOS13 MICU1 MICU2 MICU3 MID1 MIF MIGA2 MIMS1 MINPP1 MISO1 MLANA MLEC MLN MMGT1 MMP1 MMP10 MMP11 MMP12 MMP13 MMP14 MMP16 MMP19 MMP2 MMP20 MMP23B MMP28 MMP3 MMP7 MMP8 MMP9 MOG MOXD1 MPEG1 MPIG6B MPO MPV17L2 MPZ MPZL1 MPZL2 MR1 MRAP MRAP2 MRPL14 MRPL2 MRPL32 MRPL33 MRPL34 MRPL35 MRPL52 MRPL58 MS4A3 MSMB MSMO1 MSR1 MSRA MST1 MT1F MUC1 MUC20 MUC4 MUC7 MUCL1 MUL1 MXRA7 MXRA8 MYDGF MYEOV MYG1 MYOC MYRFL MZB1 NAA38 NAAA NAALAD2 NAGLU NAMPT NAXE NBL1 NCAM1 NCAM2 NCR1 NCR2 NCR3LG1 NCSTN NDNF NDOR1 NDRG4 NDST1 NDST2 NDUFAF5 NDUFV2 NECAB3 NECTIN1 NECTIN2 NEGR1 NETO1 NETO2 NFASC NGB NGF NGFR NGRN NHLRC3 NID1 NID2 NIT1 NLGN1 NLGN3 NLRP9 NMB NME1 NME3 NMS NMU NNAT NOG NOMO1 NPC2 NPDC1 NPFF NPNT NPPA NPPC NPR2 NPS NPTN NPTX1 NPTX2 NPVF NPY NRG1 NRG2 NRG3 NRG4 NRN1L NRP1 NRP2 NRXN3 NSDHL NT5E NTF3 NTN1 NTN4 NTNG1 NTRK2 NTRK3 NTS NUCB1 NUDT1 NUDT9 NUP62CL NXPH1 NXPH2 NXPH3 OBP2A OBP2B ODAM OGN OIT3 OLFM1 OLFM2 OLFML1 OLFML3 OLR1 OMD OMG OPALIN OPRPN OPTC ORM1 ORM2 ORMDL2 ORMDL3 OS9 OSBPL9 OSCAR OSM OSMR OSTM1 OSTN OTOA OTOR OTULINL OVCH1 OVGP1 OXT P2RX6 P3H1 P4HB P4HTM PAPPA2 PATE1 PATE3 PCBP4 PCDH1 PCDH12 PCDH19 PCDH8 PCDHA3 PCDHA6 PCDHA9 PCDHB16 PCDHB3 PCDHB5 PCDHB6 PCDHGA1 PCDHGA10 PCDHGA6 PCDHGB6 PCDHGC3 PCDHGC5 PCOLCE PCOLCE2 PCSK1 PCYOX1L PDCD1 PDGFC PDGFD PDGFRB PDIA3 PDIA6 PDPN PDZD11 PDZD8 PDZK1IP1 PEAR1 PECAM1 PGA3 PGA4 PGF PGLYRP1 PGLYRP2 PGLYRP3 PI15 PI3 PIANP PIGY PILRA PILRB PIP PLA2G15 PLA2G3 PLA2R1 PLAAT2 PLAU PLAUR PLBD1 PLBD2 PLGLB1 PLIN2 PLXDC2 PLXNB2 PLXNB3 PMCH PNLIP PNLIPRP2 PNPLA4 PODNL1 PODXL POFUT1 POFUT3 POFUT4 POGLUT1 POGLUT2 POGLUT3 POMGNT1 POMGNT2 PON1 PON3 POR POTEG POTEM PPBP PPT1 PPT2 PRADC1 PRAP1 PRB4 PRCD PRDX4 PROCR PROS1 PRPSAP1 PRR27 PRR4 PRRG4 PRSS1 PRSS27 PRSS37 PRSS53 PSCA PSG1 PSG11 PSG2 PSG3 PSG4 PSG5 PSG6 PSG7 PSG8 PSMD1 PSMD2 PTH PTHLH PTPRD PTPRS PTPRU PTTG1IP PTX3 PVR PVRIG PXYLP1 QPCT QTGAL RAB36 RAB3D RAB5A RAMP1 RAMP2 RAMP3 RASL11A RBP3 RCC1L RDH12 REEP2 REEP4 REG1A REG3A REG4 RELL2 RETREG1 RFNG RGMB RHEX RMDN1 RMDN3 RMP64 RNASE1 RNASE12 RNASE13 RNF128 RNF148 RNF167 RNF24 ROBO1 ROBO4 ROR2 RPLP2 RPN1 RS1 RYK S100A13 S100A7 S100A8 S100A9 SAA1 SAA2 SARAF SARM1 SAYSD1 SCARA3 SCARB2 SCG2 SCGB1D1 SCGB1D2 SCGB2B2 SCN1B SCN2B SCN3B SCN4B SCUBE2 SDC1 SDC2 SDC3 SDF2 SDF2L1 SDF4 SDHAF2 SDHAF4 SELENOF SEMA3B SEMA3C SEMA3D SEMA4A SEMA4B SEMA4G SEMA5B SEMA6A SEMA6B SEMA6C SEMA7A SERPINA1 SERPINA11 SERPINA3 SERPINA4 SERPINA5 SERPINA9 SERPINB5 SEZ6L2 SFN SFTA2 SFTPA2 SFTPB SGCA SGCE SGSH SHISA4 SHISAL1 SIGLEC14 SIGLEC5 SIGLEC7 SIGLEC9 SIGLECL1 SIRPA SIRPB1 SIRPD SIRPG SIRT3 SIT1 SLAMF1 SLAMF6 SLAMF8 SLC10A7 SLC25A36 SLC27A6 SLC3A2 SLC48A1 SLC51B SLITRK1 SLITRK2 SLITRK3 SLITRK4 SLMAP SMCO2 SMDT1 SMIM10L2B SMIM12 SMIM13 SMIM19 SMIM21 SMPD1 SMR3A SNAPIN SNORC SNPH SNX1 SOD1 SOD3 SPACA3 SPACA7 SPAST SPCS3 SPINK1 SPINK14 SPINK2 SPINK4 SPINK6 SPINK7 SPINK8 SPINT1 SPINT2 SPINT3 SPN SPON2 SPRING1 SPTLC1 SPX SRL SRPRA SRPX SSMEM1 SSR1 SSR2 SST ST3GAL5 ST3GAL6 ST6GAL1 ST6GALNAC6 ST8SIA2 ST8SIA3 ST8SIA4 ST8SIA6 STC1 STC2 STIM1 STMN2 STMN3 STMN4 STOML2 STOX1 STS STX10 STX12 STX1B STX3 STX6 SULF1 SULF2 SUMF1 SURF1 SUSD3 SWSAP1 SYT10 SYT11 SYT2 SYT3 SYT5 SYT7 SYT8 SYT9 TAC3 TACO1 TACSTD2 TAFA1 TAFA2 TAFA3 TAFA5 TAPBP TAPBPL TARM1 TBC1D16 TCN2 TCTN3 TEPSIN TEX29 TFF2 TFR2 TGFBI TGOLN2 THBD THBS4 THSD1 TIGIT TIMD4 TLR2 TMCO5A TMED10 TMED4 TMED6 TMED7-TICAM2 TMEM106B TMEM119 TMEM130 TMEM132A TMEM132C TMEM132D TMEM139 TMEM167B TMEM183A TMEM190 TMEM234 TMEM25 TMEM52 TMEM81 TMEM9 TMEM9B TMIE TMIGD2 TMPRSS11A TMPRSS11B TMPRSS11D TMPRSS11E TMPRSS11F TMPRSS12 TMPRSS2 TMPRSS5 TMPRSS6 TMSB4X TMT1A TMUB2 TMX3 TNF TNFRSF10A TNFRSF10B TNFRSF12A TNFRSF14 TNFRSF19 TNFRSF21 TNFRSF6B TNFRSF9 TNFSF9 TNMD TNR TOR1AIP2 TOR3A TPBG TPSAB1 TPSG1 TRAT1 TRHDE TRIL TSNARE1 TSPAN14 TSR3 TTR TXNDC15 UBE2J1 UBE2J2 UCMA UCN2 UCN3 UGT1A6 UGT2B10 ULBP1 ULBP2 UMOD UNC5B UNC5C UNC5CL UPK2 UPK3A UPK3BL1 UQCC3 UTS2 UTS2B UXS1 VAMP2 VAMP3 VAMP4 VAMP5 VAMP8 VAPA VAPB VASH1 VASN VCAM1 VCAN VEGFA VEGFB VEGFC VEGFD VGF VIP VIT VOPP1 VRK2 VSIG2 VSIG4 VSIR VSTM2L VSTM4 VTN VWA1 VWA2 VWA8 VWC2L VWCE WDR4 WFDC3 WFDC6 WFDC8 WIF1 WNT1 WNT11 WNT2B WNT4 WNT6 WNT7B WNT8A WNT9B WSCD1 WSCD2 XAGE1B XG XXYLT1 YBX2 ZBED5 ZG16 ZG16B ZNF488 ZNF843 ZNRF4 ZP1 ZP3 ZP4 ZPBP ZPBP2 ZPLD1
